Source: Rummagene, which extracts columns of genes from supplementary tables. Genes are given as human symbols even where the study used another organism, and not in the table's order.

Genes (6): B2M, PPIA, GAPDH, ACTB, RPLP0, HPRT1
Column: 41598_2025_Article_87911.nxml-Table_2-Unnamed_0; 41598_2025_Article_87911.nxml-Table_4-NormFinder; 41598_2025_Article_87911.nxml-Table_4-BestKeeper; 41598_2025_Article_87911.nxml-Table_4-ΔCt; 41598_2025_Article_87911.nxml-Table_4-RefFinder_comprehensive_ranking

Genes (5): ACTB, HPRT1, B2M, RPLP0, PPIA
Column: 41598_2025_Article_87911.nxml-Table_4-geNorm

Paper: PMC11825690
